Paper: PMC8686732
Gene lists read by software from the paper's tables and supplementary files (Rummagene). Names were converted to human gene symbols, whatever the organism studied; row order is not kept.

Column: peerj-09-12571-s003.docx-0-Gene_symbol
Caption: (containing 6386 cancer-related genes) revealed that 23 apoptosis-related genes are dys-regulated in most samples (**Table S1**)  Apoptosis-related genes deregulated in MCL 1  Click here for additional data file
Genes (21): AATF, BCL2, BIRC2, CASP1, CASP7, CD27, CFLAR, CSE1L, FCMR, IKBKB, LTB, OPTN, PIK3CD, STK17A, STK17B, TANK, TNFAIP3, TNFSF13, TNFSF4, TRAF5, TRAF6
